Source: Rummagene, which extracts columns of genes from supplementary tables. Genes are given as human symbols even where the study used another organism, and not in the table's order.

Genes (88): ABCC1 ACACA ACO1 ACSF2 ACSL1 ACSL3 ACSL4 ACSL5 ACSL6 AIFM2 AKR1C1 AKR1C2 AKR1C3 ALOX12 ALOX15 ALOX5 ATG5 ATG7 ATP5MC3 BACH1 CARS1 CBS CD44 CHAC1 CISD1 CP CRYAB CS CYBB DPP4 EMC2 FADS2 FANCD2 FDFT1 FTH1 FTL FTMT G6PD GCLC GCLM GLS2 GOT1 GPX4 GSS HMGCR HMOX1 HSBP1 HSPB1 IREB2 KEAP1 LPCAT3 MAP1LC3A MAP1LC3B MAP1LC3C MT1G NCOA4 NFE2L2 NFS1 NOX1 NQO1 OTUB1 PCBP1 PCBP2 PEBP1 PGD PHKG2 PRNP PROM2 PTGS2 RPL8 SAT1 SAT2 SELPLG SLC11A2 SLC1A5 SLC39A14 SLC39A8 SLC3A2 SLC40A1 SLC7A11 SQLE STEAP3 TF TFRC TP53 VDAC2 VDAC3 ZEB1
Column: Table2.xlsx-Supplementary_Data_S1-Ferroptosis

Genes (752): ABLIM1 ACAT1 ACO1 ACTB ACTG1 ADD3 AFG3L2 AHNAK AIF1 AIF1L AK2 AK3 AKAP12 AKR1B1 AKR1C1 AKR1C3 ALDH2 ALDOB ALS2CL ANKRD17 ANKS1B ANP32B ANXA1 ANXA2 ANXA5 APC APOBEC3C APOD APOE APOL1 APP APPBP2 ARF6 ARGLU1 ARHGAP29 ARL2 ARL6IP5 ARMH4 ARPC2 ASAH1 ATF3 ATF4 ATP10D ATP1B1 ATP5IF1 ATP5ME ATP5PF ATP6AP1 ATP6AP2 ATP6V0B ATP6V1C1 ATP6V1D ATPAF1 B2M B3GALT2 B9D1 BAZ2B BCLAF1 BDH2 BEND6 BEX3 BGN BHMT2 BLCAP BMP7 BORCS7 BRD7 BRI3 BRK1 BROX BSG BST2 C12orf75 C1R C1orf122 C5orf15 C6orf62 CA10 CACYBP CALHM5 CALM2 CALM3 CAPZB CARHSP1 CBX1 CBX3 CBX5 CCAR1 CCBE1 CCDC59 CCDC91 CCN2 CCNG1 CCNI CCT4 CD151 CD24 CD47 CD55 CD59 CD63 CD9 CDC42 CDK11B CDKN1B CDKN1C CDV3 CEBPD CERS2 CFAP45 CGNL1 CHCHD10 CHD3 CHD9 CHI3L1 CHMP3 CIAO2B CIRBP CISD1 CKB CLDN11 CLDN5 CLIC4 CLIC5 CLTRN CLU CNP CNPY2 COA8 COL3A1 COMT COPE CPXM1 CR1 CRELD1 CRIM1 CRIP2 CRYAB CSDC2 CSNK2A3 CSRP1 CST3 CSTB CTNNBIP1 CTNNBL1 CTSB CTSV CUL5 CWF19L2 CXCL14 CYB5A CYB5R3 DACH1 DAD1 DAG1 DAZAP2 DBI DCAF6 DCAF7 DCDC2 DCN DCUN1D4 DDN DDT DEFB1 DNAJA1 DNAJB9 DPP6 DPYS DPYSL3 DSTN DYNC1H1 ECM1 EEF1A1 EEF1D EFEMP1 EID1 EIF1AY EIF3E EIF3M EIF4A2 EIF5 EMX2 ENO1 ENPEP EPB41L4A EPCAM ERAP2 ERGIC2 ERH ERP44 EVA1B EVI5 EZR F3 FABP5 FAM114A1 FAM20C FAM81A FAM89A FAT1 FBXO17 FERMT2 FGF1 FHL1 FIS1 FKBP5 FMC1 FOXC1 FRMD3 FRY FTH1 FTL FXYD2 FYN G0S2 G3BP1 G3BP2 GADD45A GHITM GLO1 GLRX GMDS GNAS GOLGB1 GOLIM4 GPC6 GPNMB GPX1 GPX3 GSN GSPT1 GSTA1 GSTA4 GSTP1 GTF2I GULP1 GYG1 H1-2 H1-4 H2AZ1 H3-3B HDAC2 HDGFL3 HERPUD1 HES1 HIF1A HIPK2 HIVEP2 HLA-A HLA-B HLA-E HMGB1 HMGN1 HMGN2 HNRNPA0 HNRNPC HNRNPDL HOOK1 HOXA7 HPGD HSBP1L1 HSD17B12 HSP90AA1 HSP90AB1 HSP90B1 HSPA5 HSPA8 HSPA9 HSPB1 HSPB8 HSPD1 HTRA1 ID2 ID4 IER3 IFI27 IFI6 IFIT1 IFITM3 IFNAR1 IGF1 IGFBP2 IGFBP4 IGFBP7 IL32 IQGAP2 IRF1 ISCU ITFG1 ITGAV ITGB1BP1 ITIH5 ITM2C JAK1 JTB JUN KHDRBS1 KIAA0040 KIAA0232 KIF22 KLK6 KLK7 KMT2E KNG1 KPNB1 KRAS KRT18 KRT8 L3MBTL3 LACTB2 LARS1 LDHA LDHB LGALS1 LIMCH1 LMO4 LMO7 LOX LOXL1 LPIN2 LRP10 LRRC8A LSM3 LYRM2 MAFB MAGI2 MAGT1 MAL MAL2 MAP1B MARVELD2 MAT2B MBD4 MBNL2 MBTPS1 MECP2 MGLL MGP MGST1 MIB1 MIER1 MME MORF4L2 MPLKIP MRFAP1 MRGPRF MRPL20 MRPL35 MRPL50 MRPS16 MRPS18C MRPS26 MRPS35 MSANTD4 MSH6 MT-ATP6 MT-CO1 MT-CO2 MT-CO3 MT-CYB MT-ND2 MT-ND3 MT-ND4 MT-ND4L MT-ND5 MT1E MT1F MT1G MT1H MT1M MT1X MT2A MTLN MTRES1 MXRA8 MYADM MYL12A MYL6 MYL9 MYLK MYO1B MYO1C NAPG NAT8 NBEAL1 NBPF14 NDFIP1 NDN NDNF NDRG1 NDRG2 NDUFA13 NDUFA6 NDUFA8 NDUFAB1 NDUFB4 NDUFB7 NDUFC2 NDUFS2 NDUFS8 NDUFV3 NEBL NECTIN2 NELL1 NES NFE2L1 NFIB NFKBIA NHERF1 NHERF2 NIPSNAP2 NKAIN4 NNMT NOP10 NPHS2 NPNT NPR3 NT5C NT5E NTNG1 NUCKS1 NUDT3 NUPR1 OCIAD2 ODC1 PA2G4 PABPC1 PAK1 PALLD PALS1 PAPPA PARD3B PARD6G PCBP1 PCBP2 PCMT1 PCNP PCOLCE2 PCSK1N PDCD5 PDCD6 PDCD6IP PDE4DIP PDGFA PDIA3 PDLIM2 PDLIM5 PDXK PDZK1 PDZK1IP1 PFDN5 PFN2 PGK1 PHACTR4 PHIP PIGT PLAAT4 PLD3 PLEKHA4 PLEKHA5 PLEKHB2 PLIN2 PLP2 PLS3 PLTP PMEPA1 PODXL POLA2 PON2 PPA1 PPDPF PPIA PPIB PPP1CB PPP1R1A PRDX1 PRDX6 PRKAR1A PRKAR2B PRKCI PRP4K PRPF18 PRPF40A PRRC2C PRSS23 PSAP PSMA1 PSMA7 PSMB6 PSMB9 PSMC1 PSMC2 PSMD8 PTGDS PTGER4 PTGR1 PTH1R PTMA PTMS PTPN1 PTPN14 PTPRA PTPRO PTTG1IP RAB1B RAB21 RAB29 RAB31 RAB5A RACK1 RALB RALBP1 RAMP1 RAMP3 RARRES1 RARRES2 RBFOX2 RBIS RBM3 RBMS1 RBP5 RERE RERG RETREG1 RFK RFLNB RGS10 RHOA RIPOR1 RMDN1 RNF11 RNF145 RNF220 RNF7 RNF8 RNH1 ROBO2 RPL10 RPL11 RPL13 RPL19 RPL22 RPL23A RPL31 RPL37A RPL38 RPL41 RPLP1 RPLP2 RPN1 RPN2 RPS11 RPS12 RPS19 RPS21 RPS24 RPS28 RPS3 RPS4Y1 RTL8A RTN4 S100A10 S100A11 S100A4 S100A6 SAMD11 SARAF SASH1 SBSPON SCAF11 SCAND1 SCOC SDC4 SDF2L1 SDHC SEC13 SEC62 SELENOP SELENOW SEMA3B SEPTIN11 SERF2 SERINC1 SERINC3 SERPINA1 SERPING1 SET SF3B2 SGCB SGCE SGK1 SH3BP5 SH3GLB1 SKIC3 SLC12A1 SLC25A6 SLC2A12 SLC31A2 SLC38A2 SLC3A1 SLC48A1 SLC5A3 SLK SMAP1 SMARCA1 SMARCA2 SNCA SNRPC SNRPN SOCS4 SOD2 SORT1 SOST SPAG7 SPAG9 SPARC SPATS2L SPIRE1 SPOCK1 SPOCK2 SPP1 SQOR SRGAP1 SRGAP2B SRGAP2C SRP14 SRP9 SRSF2 SRSF4 ST3GAL6 ST6GALNAC3 STARD7 STAT1 STRAP STXBP3 SULT1A1 SUMO2 SUMO3 SVIL SVIP SYNE2 SYNJ2BP SYNPO TACC2 TAGLN TBCB TCEAL2 TCEAL3 TCEAL8 TCF21 TCF7L2 TEAD1 TFG TFPI TGFBR2 TGFBR3 THY1 TIMP1 TKT TM9SF3 TMA7 TMBIM4 TMCC3 TMCO1 TMED2 TMED4 TMED9 TMEM14C TMEM150C TMEM176A TMEM176B TMEM205 TMEM245 TMEM37 TMEM52B TMEM59 TMEM9B TMSB4X TNFRSF11B TNFRSF12A TNFSF10 TNNI1 TNNT2 TOP1 TPD52 TPI1 TPM1 TPPP3 TPRKB TPT1 TRAM2 TRIB2 TRIM8 TSC22D3 TSPAN1 TSPAN2 TSPAN3 TSPAN5 TSTD1 TUBA1A TUBA1B TUBB TUBB2A TXNDC15 TXNIP TXNRD1 TYRO3 UACA UBC UBE2G2 UBE2L6 UBE2N UBXN1 UCHL1 UGP2 UMOD UQCC3 UQCR10 UQCRB UQCRC2 UQCRQ USH1C USO1 USP1 USP15 USP16 USP7 UTRN VAMP2 VAMP3 VDAC2 VEGFA VIM VKORC1 VWA1 WASF2 WASL WDR1 WFDC2 WT1 XBP1 YBX1 YTHDC1 YTHDF2 YWHAE YWHAQ ZDHHC6 ZNF503 ZNF580 ZNRF3 ZSWIM7
Column: Table2.xlsx-Supplementary_Data_S2-gene

Genes (191): A2M AFMID AIP ANTXR2 AP3B1 AQP1 ARHGAP25 ARL2BP ARL8B ASAP2 ATP5MC2 ATP5MJ BAZ2B BLOC1S1 BRD7 BRD9 BTBD10 C15orf61 C1R C21orf91 C6orf62 CALM3 CAPN2 CAVIN2 CCDC66 CD59 CDC42EP5 CDK11B CDV3 CHMP4B CHTOP CKAP4 CNN3 COX7A1 CPM CPT1A CYB5A CYP2U1 DAAM2 DDX27 DPYSL2 DUSP23 DUSP3 EIF1AY EIF3E EIF4A3 EIF5A EMP2 ERBIN FADS2 FBXL5 FGFR1 FOXC1 FTL FXYD6 GADD45G GALNT1 GAPDH GCC2 GIMAP4 GNL2 GPX3 GSPT1 HCFC1R1 HECTD1 HEG1 HLA-DRB5 HMGN5 HOXA7 HSPG2 HTRA1 IFI6 IL13RA2 IL33R INMT INTS6 IPO11 JHY KHDRBS3 LAMTOR1 LAPTM4A LGALS3 LGALS3BP LGALS8 LMBRD1 LMO7 MAL MCPH1 MED11 MGLL MLEC MLXIP MRAS MRPL1 MT1E MT1G MT1H MT1X MT2A MTHFD2 MTPN MTUS1 NAGK NBN NDUFB7 NNMT NR4A1 NUCB1 NUDCD3 NXF1 OAT ODF2L PDCD2 PDGFD PDLIM1 PDLIM2 PHB1 PKD2 PKIG PLAC9 POSTN PPM1A PPP1R10 PPP1R12A PPP2R3C PRDX2 PSMA2 PSMD6 QTRT2 RAB11FIP2 RAB6A RAB8B RAD17 RAMP3 RCSD1 RGS2 RGS9 RHOA RHOQ RILP RIOK3 RNASE1 RNPC3 RP9 RPS4Y1 RXFP1 SCLT1 SERPING1 SERTAD1 SIPA1L2 SLC40A1 SMAD9 SMARCC2 SMIM10L1 SNRPD2 SOD2 SOD3 SOST SOX4 SPP1 SPPL2A SRPRA STAG1 STAU2 STMN1 STT3B SUPT6H TAX1BP1 THAP1 TIMM10 TINAGL1 TM4SF18 TMEM43 TMEM52B TMSB15A TSPAN7 TUBB6 UBC UBE2Q1 UMOD USF2 VPS28 VTA1 WDFY1 ZBED11 ZCCHC8 ZDHHC20 ZNF326 ZNF528 ZNG1B ZYX
Column: Table2.xlsx-Supplementary_Data_S3-gene

Genes (269): ACAA2 ACAP2 AIF1 AIF1L ALDH7A1 ALS2CL ANKRD17 ANKS1B ANP32A ANP32B ANXA1 APC ARF6 ARHGEF26 ASS1 ATP10D ATXN7L3B B3GALT2 BECN1 BGN BLCAP BLVRA C1R C5orf15 C8orf33 CA2 CALM3 CARHSP1 CBX1 CBX5 CCAR1 CCN2 CCT4 CD47 CD55 CDC14A CDKN1B CDKN1C CERS2 CHD3 CHI3L1 CIAO2A CIAO2B CKB CLDN11 CLN5 CNIH1 COL3A1 COL4A3 COMT COPE CPXM1 CR1 CRELD1 CSDC2 CSTB CTNNBIP1 CTSB CTTNBP2 CWF19L2 DACH1 DBI DDN DEFB1 DNAJB9 DPP6 DPYSL3 DYNC1H1 DYNLT3 ECM1 EIF1AY EIF3E EIF3J ERAP2 FABP5 FAM20C FAT1 FBXO17 FERMT2 FKBP5 FNBP1 FRA10AC1 FRMD3 FRY G0S2 GALNT1 GLO1 GLOD4 GPC6 GPNMB GSTA1 GSTA4 GULP1 H1-10 H1-2 H1-4 HDLBP HIF1A HIGD2A HIVEP2 HM13 HMGN2 HNRNPDL HSBP1L1 HSD17B12 HSPA5 HSPD1 ID3 IFI6 IFNAR1 IGF1 IGFBP4 IGFBP7 IL32 ITGAV ITGB1BP1 JUN KLHL9 KPNB1 L3MBTL3 LARS1 LGALS1 LIMCH1 LMO7 LRP10 LRRC8A MAGI2 MAL MARVELD2 MAT2B MGP MICOS10 MORF4L2 MRPL50 MRPS16 MRPS18C MSANTD4 MTLN MTRES1 MYADM MYL12A MYLIP NAPEPLD NBEAL1 NDUFAB1 NDUFB3 NELL1 NINJ1 NMT1 NT5E NUDC NUPR1 ORMDL1 PALS1 PARD6B PARD6G PDCD5 PDGFA PDXK PFDN2 PHACTR4 PHB1 PLAAT4 PLEKHA4 PLEKHA5 PLTP PON2 PPIB PPP2R2A PRKCI PRP4K PSMB6 PSMC1 PSMD7 PSME2 PTGER4 PTPN1 PWP1 RAB3GAP1 RAMP1 RBM25 RBM3 RERE RFK RFLNB RGS10 RIF1 RNF220 ROBO2 RPL23A RPS4Y1 RTL8A SAMD11 SAT1 SAT2 SCAND1 SDF2L1 SDHD SELENOT SELENOW SERPING1 SGCE SH3GLB1 SIL1 SLC12A1 SLC31A2 SLC48A1 SLU7 SMC3 SNRNP27 SNRPC SNW1 SOST SP100 SPAG7 SPCS2 SPP1 SRGAP1 STAT1 STON2 STX7 SUMO3 SYNJ2BP TACC2 TAGLN TFPI TGFBR2 THAP5 TIMM17A TIMP1 TMCC3 TMED2 TMED9 TMEM14B TMEM14C TMEM205 TMEM52B TMEM59 TNFRSF12A TNNT2 TRIM8 TSEN15 TXNDC15 TXNRD1 UBC UBE2E2 UBE2L6 UBE2N UBQLN1 UCHL1 UFC1 UGP2 UMOD USP1 USP47 UTRN UXT VAMP3 VMA22 VTI1A WDR1 WT1 XBP1 YTHDC1 ZFP36L1 ZNF428 ZNF580 ZNRF3 ZSWIM7
Column: Table2.xlsx-Supplementary_Data_S4-gene

Genes (239): ABLIM1 ACAT1 ACO1 ACSM2A ACSM2B ACTB ACTG1 AIF1 AIF1L AIFM1 AK3 AK4 AKR1C1 AKR1C3 ANK2 ANXA2 APOD APOE ARHGAP29 ARMH4 ATP1B1 B2M BBOX1 BDH2 BEX3 BHMT BHMT2 BKGD BORCS7 BST2 C12orf75 CALM2 CARHSP1 CAST CCDC91 CCN2 CD24 CDKN1B CEBPD CFAP45 CHI3L1 CIRBP CLDN5 CLIC4 CLIC5 CLTRN CLU CRIP2 CRYAB CSRP1 CTSH CTSV CXCL14 DBI DCN DEFB1 DPEP1 DPP6 DPYS ECM1 EID1 EIF1AY EIF3M EIF5 EMX2 ENO1 FAM107B FAM89A FGB FGF1 FOXC1 FRMD3 FTH1 FTL FXYD2 GADD45A GLRX GLYAT GMDS GOLIM4 GPC6 GPX3 GSN GSTA1 GSTA4 H3-3B HLA-A HLA-B HLA-E HMGB1 HOOK1 HPGD HSPB1 HSPD1 IFI6 IGF1 IGFBP7 IL32 IQGAP2 ITIH5 ITM2B KLK6 KLK7 KNG1 LACTB2 LDHB LGALS1 LRP2 MAFB MGLL MGP MGST1 MIB1 MME MRGPRF MT-ATP6 MT-ATP8 MT-CO1 MT-CO2 MT-CO3 MT-CYB MT-ND1 MT-ND2 MT-ND3 MT-ND4 MT-ND4L MT-ND5 MT1E MT1F MT1G MT1H MT1M MT1X MT2A MYL6 MYL9 NAT8 NDNF NDRG2 NES NFIB NKAIN4 NNMT NPHS2 NPNT NUCKS1 OCIAD2 PALS1 PBLD PCOLCE2 PCSK1N PDLIM2 PDZK1 PDZK1IP1 PEPD PGD PLIN2 PODXL PPIA PPP2R3A PRDX6 PRSS23 PSAP PTGDS PTGR1 PTH1R PTMA PTPRO RAB29 RAMP1 RAMP3 RARRES2 RBM3 RBM47 RBP5 RETREG1 RFLNB RGS10 RIPOR1 RNF145 RNF220 RPS28 S100A6 SAMD11 SBSPON SEPTIN11 SEPTIN7 SERPINA1 SLC12A1 SLC13A3 SLC16A9 SLC3A1 SLC48A1 SLC4A4 SLK SMIM24 SOD2 SOST SPARC SPOCK1 SPOCK2 SPP1 SRGAP1 SRGAP2B SRGAP2C ST3GAL6 ST6GALNAC3 STAT1 SUMO2 TAGLN TCEAL2 TCF21 TIMP1 TKT TMEM150C TMEM176A TMEM176B TMEM37 TMSB4X TNFRSF12A TNFSF10 TNNI1 TNNT2 TPPP3 TPT1 TSC22D3 TSPAN1 TUBA1B TUBB TXN UACA UBC UGT3A1 UNC119 VAMP2 VEGFA VIM VKORC1 WASL
Column: Table2.xlsx-Supplementary_Data_S5-gene

Paper: PMC12747916
